Paper: PMC13271833
Source: Rummagene, which extracts columns of genes from supplementary tables. Genes are given as human symbols even where the study used another organism, and not in the table's order.

Column: v1.xml-Table_1-Gene_name
Genes (10): DUSP1, DUSP10, DUSP16, DUSP2, DUSP4, DUSP5, DUSP6, DUSP7, DUSP8, DUSP9
